Paper: PMC7029145
Gene lists read by software from the paper's tables and supplementary files (Rummagene). Names were converted to human gene symbols, whatever the organism studied; row order is not kept.

Column: mBio.03363-19-st002.xlsx-Table_S2A-Unnamed_8
Genes (1003): ABHD17C, ABRACL, ACAP1, ACAP2, ACOD1, ACP3, ACSL1, ACSL5, ACTB, ACTG1, ACTR2, ACTR3, ADA2, ADAM19, ADAM28, ADAM8, ADAMDEC1, ADAP1, ADAP2, ADCY7, ADGRE1, ADGRE2, ADGRE3, ADGRE5, ADGRG3, ADORA2A, ADPGK, AFF2, AGER, AGFG1, AGK, AIF1, AIM2, AKNA, AKR1E2, ALDH3B1, ALOX12, ALOX5, ALOX5AP, ALPL, AMDHD1, ANGPTL4, ANKFY1, ANKLE1, ANKRD13A, ANKRD22, ANKS6, ANPEP, ANXA3, AOAH, AP1B1, AP2S1, AP5Z1, APBB1IP, APLP2, APMAP, APOBEC3A, APOBEC3G, APOBR, AQP9, ARAP1, ARAP2, AREG, ARF6, ARG2, ARHGAP15, ARHGAP25, ARHGAP26, ARHGAP27, ARHGAP30, ARHGAP4, ARHGAP45, ARHGAP9, ARHGDIB, ARHGEF19, ARHGEF2, ARID3A, ARPC1B, ARPC3, ARPC4, ARPC5, ARRB2, ARRDC4, ASPRV1, ATAD5, ATP11A, ATP6AP2, ATP6V0D1, ATP8B4, AUNIP, AZU1, B3GNT8, B4GALNT4, BASP1, BATF, BAX, BAZ1A, BCL11A, BCL2A1, BCL2L15, BCL3, BEST1, BICDL2, BID, BIK, BIN2, BIRC3, BMX, BPI, BRI3BP, BTBD19, BTG3, BTK, BUB1B, C13orf46, C17orf107, C19orf38, C1QTNF6, C1orf162, C9orf152, CALCA, CAMP, CAP1, CAPG, CAPN15, CAPZA1, CARD9, CARHSP1, CASP4, CASP5, CASP8, CASS4, CBARP, CBL, CCDC134, CCDC15, CCDC88C, CCL11, CCL20, CCL7, CCN4, CCNA1, CCND3, CCNJL, CCR2, CCR5, CCR7, CCRL2, CD101, CD14, CD163, CD163L1, CD177, CD200R1, CD274, CD300A, CD300C, CD300LB, CD300LD, CD300LF, CD33, CD37, CD44, CD48, CD52, CD53, CD58, CD68, CD69, CD80, CD82, CD86, CD93, CDC42SE1, CDCP1, CDHR2, CDKN2D, CDT1, CEACAM8, CEMIP, CFAP119, CFP, CGAS, CHI3L2, CHRNA1, CHST11, CHST15, CHST2, CHSY1, CIB1, CKAP4, CKLF, CKS2, CLEC12A, CLEC2B, CLEC4A, CLEC4D, CLEC4E, CLEC5A, CLEC6A, CLIC1, CLIC6, CLPTM1L, CLSPN, CMIP, CMTM6, CNDP2, CNPY3, COL9A2, COLGALT1, CORO1A, CORO1C, CORO2A, COTL1, COX6B2, CPD, CPM, CR1, CRACR2A, CRISP3, CRISPLD2, CRLF3, CRYBG1, CSF1R, CSF2RB, CSF3, CSF3R, CSK, CST7, CSTA, CSTF2, CTLA4, CTSB, CTSL, CTSS, CXCL1, CXCL16, CXCL2, CXCL3, CXCL6, CXCL8, CXCR1, CXCR4, CXorf38, CYB561D2, CYBA, CYBB, CYP24A1, CYP3A5, CYP4F2, CYRIB, CYTH4, CYTIP, DAPK1, DAPP1, DAW1, DBF4, DCHS1, DCSTAMP, DEF6, DENND1C, DENND3, DEPDC1B, DGKA, DHCR7, DHRS13, DHRS9, DHX9, DIRAS2, DKC1, DLL3, DMKN, DMXL2, DNAAF11, DOCK10, DOCK2, DOCK5, DOCK8, DOK2, DOK3, DRAM1, DRD1, DSCC1, DTL, DUSP5, DUSP9, E2F7, EAF1, EDEM1, EFHC2, EFHD2, EGR3, EHD1, ELF4, ELK3, ELOVL1, ELOVL5, ELOVL6, EMB, EMILIN2, EML4, EMP3, ENO1, ENTPD1, ENTPD7, EPOP, EREG, EZR, F12, F13A1, F5, FAM107B, FAM110C, FAM20A, FAR2, FAS, FBXL19, FCAR, FCER1G, FCGR1A, FCGR2B, FCHO1, FCRL3, FCRLB, FERMT3, FFAR2, FGD3, FGR, FLVCR2, FMNL1, FNBP1, FPR2, FTH1, FTL, FUT7, FXYD5, FYB1, G0S2, G6PD, GAB3, GAK, GAL, GALE, GALK1, GALNS, GALNT3, GALNT6, GAS7, GBA1, GCA, GCNT1, GJB2, GK, GLA, GLIPR1, GLIPR2, GLOD5, GMFG, GMIP, GNA15, GNAI2, GNAI3, GNG2, GPBAR1, GPR137B, GPR160, GPR183, GPR65, GPR84, GPRIN2, GPSM3, GRAMD1A, GRB2, GRK6, GRM4, GRN, GSAP, GSDMA, GSDMC, GSG1, HACD4, HAL, HAVCR2, HCK, HCLS1, HCST, HELB, HEPHL1, HES7, HHIPL1, HIF1A, HIP1, HK3, HLX, HMGCR, HMX3, HOXC10, HOXC8, HOXC9, HPCAL1, HPDL, HSH2D, HTR6, ICAM3, ID2, IDO1, IDO2, IER2, IER3, IFI30, IFNGR2, IGF2BP3, IGSF6, IKBKE, IKZF1, IL10, IL10RA, IL10RB, IL12RB1, IL13RA2, IL17RA, IL18R1, IL18RAP, IL1A, IL1B, IL1R1, IL1R2, IL1RAP, IL1RN, IL21R, IL23A, IL24, IL2RA, IL33, IL6, IL7, IL7R, IMPDH1, INPP5D, IPCEF1, IQGAP1, IRAK3, ITGA2, ITGA4, ITGAD, ITGAM, ITGAX, ITGB2, JAK3, JAML, JARID2, KBTBD11, KCNAB2, KCNG1, KCNK13, KCNK5, KCNK6, KCNMB1, KCNQ1, KCTD17, KDM6B, KHDC1L, KIAA0513, KIF15, KIF21B, KIF23, KIF3B, KIFC3, KLHL2, KLHL6, KMT5C, KYNU, LAIR1, LAPTM5, LASP1, LAT2, LBR, LCN2, LCP1, LCP2, LDLR, LDLRAD3, LFNG, LGALS12, LGALS3, LHFPL2, LIF, LILRA4, LILRA5, LILRB4, LILRB5, LIMD2, LIMK2, LIPG, LITAF, LMNB1, LPAR2, LPCAT1, LPXN, LRP8, LRRC15, LRRC25, LRRC56, LRRC63, LST1, LTB, LTF, LY96, LYAR, LYL1, LYN, LYPD8, LYST, LYZ, MAFB, MAML3, MANEAL, MAP3K1, MAP3K15, MARCKS, MARCKSL1, MARCO, MAST3, MATCAP1, MCEMP1, MCF2, MCTP2, MEFV, MERTK, METRNL, METTL21A, MEX3A, MFSD2A, MGAM, MGAM2, MICAL1, MILR1, MMEL1, MMP1, MMP25, MMP8, MMP9, MNDA, MOB3A, MPEG1, MPO, MPP1, MRC2, MS4A4A, MS4A4E, MS4A6A, MSC, MSR1, MSRA, MTA2, MTHFD1L, MXD1, MYB, MYD88, MYH4, MYO1G, MYO7A, MYO9B, NABP1, NACC1, NAIP, NBEAL2, NBN, NCF1, NCF2, NCF4, NCKAP1L, NCR1, NECAP2, NECTIN1, NECTIN4, NEK6, NFAM1, NFE2, NFKB1, NFKBID, NFKBIZ, NHERF1, NHSL2, NIBAN1, NIP7, NKG7, NLRC4, NLRP12, NLRP3, NOD2, NOL4L, NOTCH2, NPC2, NPL, NPTX2, NR2E1, NRG1, NRP2, NRROS, NTRK1, NUAK2, OLFM4, OLR1, OPRL1, ORAI2, ORC1, ORC6, ORM1, OSTF1, OSTM1, OTUB2, OTULINL, OXER1, P2RX4, P2RY13, P2RY6, PABPC1L, PADI4, PAG1, PALM2AKAP2, PARVG, PCP2, PDE1B, PDE4B, PDE6H, PDPN, PEAK3, PELI1, PF4V1, PFKFB4, PFKL, PFKP, PFN1, PGAP6, PGD, PGLS, PGLYRP4, PGS1, PI3, PIK3AP1, PIK3CG, PIK3R5, PILRA, PIM2, PIP4K2A, PITPNA, PLAC8, PLAUR, PLCB2, PLCG2, PLD1, PLEK, PLEK2, PLEKHN1, PLEKHO2, PLK3, PLSCR1, PLXNC1, POLR1G, POU2F2, PPAT, PPBP, PPM1M, PPP1R9B, PRAM1, PRDM1, PREX1, PRKCB, PRKCD, PRMT2IP, PROK2, PRR13, PRR5L, PRR7, PRXL2B, PSD4, PSTPIP1, PTAFR, PTBP3, PTGDR, PTGER2, PTGES, PTGS2, PTK2B, PTPN12, PTPN2, PTPN22, PTPN6, PTPN7, PTPN9, PTPRC, PTPRJ, PTTG1IP, PTX3, PYCARD, PYGL, QSOX1, R3HDM4, RAB13, RAB27A, RAB2B, RAB31, RAB39A, RAB43, RAB5C, RAB8A, RAB8B, RAC2, RALB, RANBP1, RAP1B, RAP1GAP2, RAP2A, RAP2B, RASA2, RASAL3, RASGRP4, RASSF2, RASSF3, RASSF5, RAX, RBM47, RCVRN, REL, RELL2, RELT, RENBP, RGS16, RGS18, RGS19, RHBDF2, RHOF, RHOG, RHOH, RIN1, RIN3, RINL, RIPK2, RIPK3, RNASE6, RNASET2, RNF149, RNF24, RP2, RPIA, RPS6KA1, RTL5, RTN4RL2, RUBCNL, RUNX2, RYBP, S100A10, S100A12, S100A2, S100A3, S100A4, S100A6, S100A8, S100A9, S100P, S1PR2, S1PR4, SAG, SAMSN1, SASH3, SAT1, SBNO2, SCAMP2, SCIMP, SCIN, SCN8A, SEC23B, SEL1L3, SELL, SELPLG, SEMA4A, SEMA5B, SEMA7A, SERP1, SERPINA1, SERPINA2, SERPINB1, SERPINB10, SERPINB2, SERPINE1, SERPINE2, SFN, SGPL1, SH2D3A, SH2D5, SH3BGRL, SH3BGRL3, SH3BP1, SH3BP2, SH3PXD2B, SHCBP1, SHKBP1, SHTN1, SIGLEC1, SIGLEC10, SIGLEC11, SIGLEC12, SIGLEC9, SINHCAF, SIPA1, SIPA1L1, SIRPA, SIRPB1, SIRPB2, SIRPD, SLA, SLAMF7, SLC11A1, SLC11A2, SLC15A3, SLC16A3, SLC17A3, SLC17A9, SLC19A1, SLC20A1, SLC24A3, SLC25A22, SLC25A37, SLC26A2, SLC26A4, SLC26A8, SLC2A14, SLC2A6, SLC30A7, SLC31A1, SLC31A2, SLC37A2, SLC39A8, SLC41A2, SLC43A3, SLC6A6, SLC71A2, SLC7A11, SLC7A7, SLC8B1, SLC9A9, SLCO4A1, SLCO4C1, SMAGP, SMAP2, SMIM15, SNAI1, SNX10, SNX18, SNX20, SOCS1, SOCS3, SORL1, SOWAHD, SP6, SPATA2L, SPATC1, SPC25, SPHK1, SPI1, SPINK2, SPINT2, SPRED3, SRGAP1, SRGN, SRI, ST8SIA4, STEAP4, STK10, STK17B, STK4, STOM, STX11, STXBP2, SUSD1, SUSD3, SYK, SYTL3, TACC3, TAGAP, TASL, TBC1D10C, TBC1D2, TBC1D9, TBL1X, TBX4, TBXAS1, TCIRG1, TCN1, TDO2, TFEC, TFPI2, TG, TGFA, TGFB1, THBS1, THEMIS2, TIFA, TIMELESS, TIMP1, TIPE2, TIPE3, TKT, TLE3, TLR1, TLR10, TLR2, TLR4, TLR5, TLR8, TMEM106A, TMEM120A, TMEM127, TMEM150B, TMEM154, TMEM156, TMEM164, TMEM169, TMEM236, TMEM268, TMEM71, TMOD3, TMSB10, TNF, TNFAIP3, TNFAIP8, TNFRSF10A, TNFRSF10D, TNFRSF11B, TNFRSF14, TNFRSF18, TNFRSF1B, TNFRSF8, TNFSF13B, TNFSF14, TNFSF18, TNFSF4, TNFSF8, TNIP2, TNIP3, TNS3, TOP1, TOR4A, TPCN2, TPH2, TPST2, TRABD, TRAF1, TRAF3, TRAPPC14, TREM1, TREM2, TREML1, TREML2, TRIB1, TRIB3, TRIM36, TRIM69, TROAP, TRPM2, TSPAN14, TSPAN32, TSPO, TSPOAP1, TTYH3, TUBB1, TUBB3, TUT7, TXNDC2, TYMP, TYROBP, UHRF1, UNC93B1, UPP1, VASP, VAT1, VAV1, VAV3, VCAN, VGF, VIM, VMO1, VNN1, VNN2, VPS9D1, VSIR, WAS, WDFY4, WDR45B, WIPF1, WSB1, XPO6, ZC3H12A, ZC3H12D, ZDHHC18, ZEB2, ZMYND15, ZNF267, ZNF467, ZNF516, ZNF804A, ZWILCH

Column: mBio.03363-19-st002.xlsx-Table_S2A-Unnamed_23
Genes (278): ABCA5, ABCA6, ABCA8, ACADL, ACSF2, ACTA1, ACTN2, ADAMTS5, ADCY6, ADGRV1, ADH1B, AHCYL2, ALDH3A1, ALPK3, ANGPTL1, ANK3, ANOS1, AOX1, APBB1, APOD, AQP1, AR, ART1, ARVCF, ASB15, ASB2, ATP2A2, BEND5, BMP4, BMP6, C14orf180, C17orf113, C4orf50, C5, CACNG6, CAV1, CBLC, CBR4, CCDC9B, CD79B, CDH19, CELSR2, CEP70, CFL2, CIPC, CLIP4, COL28A1, COQ8A, COX4I2, COX6A2, CPAMD8, CPED1, CRYL1, CTNNA3, CTSF, DACT2, DAG1, DGLUCY, DKK2, DMD, DNMBP, EFHD1, EGF, EGFLAM, EPB41L5, EPHX1, EPM2AIP1, EYA4, F2R, F8, FAM131B, FAM149A, FAM204A, FHL1, FHL3, FIGN, FITM1, FMO2, FNBP1L, FRAS1, GALNT15, GATM, GDPD5, GFRA1, GPAT2, GPM6B, GPRASP2, GPT2, GRB14, GSN, GSTA3, GTF2IRD1, HADH, HDAC11, HFM1, HID1, HIF3A, HIGD1B, HOXA7, HOXA9, HRC, HSF2, IFT81, IGFBP3, IL20RB, IL31RA, INSYN1, IRX3, IRX5, ITGB1BP2, JPH2, KANSL1L, KBTBD3, KBTBD4, KIF19, KLF12, KLHDC1, KLHL23, KLHL34, KPNA3, KY, LAMA2, LAMA3, LCA5, LDAF1, LGALSL, LGI1, LGI4, LGR5, LMOD2, LRP1B, LRRC2, LSMEM1, MACROH2A2, MAPK12, MASP1, MBNL1, MBNL2, MIEF2, MIPOL1, MISO1, MLIP, MLLT3, MORN1, MROH8, MSS51, MUC15, MYBPC1, MYEF2, MYH14, MYH6, MYH7, MYH7B, MYL2, MYL3, MYL6B, MYLK3, MYOT, NCOA1, NEU3, NOVA1, NR1D2, NR3C2, NRXN1, NSUN7, NTN4, NUDT12, P2RX6, PAIP2B, PALM, PCARE, PCK1, PCSK6, PDK2, PDZRN4, PER3, PGM5, PIR, PITX2, PLCB4, PLCD3, PLIN1, PLIN4, PLLP, PNMT, POU2AF3, PPIP5K1, PPL, PPM1L, PPP1R12B, PPP1R1C, PPP1R3A, PRKN, PRRG3, RAB6B, RAB9B, RET, RGN, RGS5, RNASE4, RRAGB, RUNDC3B, SAT2, SCGB1D4, SCN2B, SEMA6C, SGCB, SGCG, SIM1, SLC16A12, SLC16A7, SLC22A3, SLC2A12, SLC2A4, SLC38A3, SLITRK4, SMCO1, SMTNL1, SORBS1, SPARCL1, SPATA25, SPRYD7, SRD5A3, STAC, STK33, SUSD4, SVIL, SYNGR1, SYTL4, TATDN3, TCAP, TGFBR3, THAP6, THRA, THRB, TMEM161A, TMEM47, TMEM52, TMEM8B, TMT1A, TMTC1, TNFRSF19, TNNC1, TNNI1, TNNT1, TOB1, TP63, TPM2, TPPP, TRIM54, TRIM7, TTC21B, TXLNB, USP40, USP54, VIT, VWA7, WNT11, YIPF7, YPEL4, ZBTB4, ZBTB46, ZC2HC1C, ZMYND12, ZNF10, ZNF155, ZNF222, ZNF233, ZNF256, ZNF331, ZNF493, ZNF579, ZNF596, ZNF610, ZNF782, ZSCAN16, ZSCAN23, ZSCAN26
